Gene lists read by software from the paper's tables and supplementary files (Rummagene). Names were converted to human gene symbols, whatever the organism studied; row order is not kept.

Genes (17): SFRP1 LYPLA1 ZMYM4 MAN1A2 MIA CD70 PRDM1 APCDD1L TSHZ2 KIF13B CYP11A1 RPS19 SHROOM3 USP13 TBX18 ZNF471 IRX1
Column: 12920_2018_Article_388.nxml--CNA
Caption: our framework by how many time it appears in the top 100 features. Table **6**  Top 20 features selected from CNA and RNA-Seq viewsOVGP1TOX3SIX3HTR3AFLGSOSTDC1EPYCOBP2BFBN3COL6A6NKAIN4LY6KFABP6KIF1AKCNJ16PNOCTKTL1HLA-DRB6KRT14DPP10

Genes (19): HTR3A FABP6 FLG OVGP1 LY6K PNOC EPYC COL6A6 DPP10 KRT14 KCNJ16 FBN3 TKTL1 OBP2B SIX3 SOSTDC1 NKAIN4 KIF1A TOX3
Column: 12920_2018_Article_388.nxml--RNA-Seq

Paper: PMC6157248
